Gene lists read by software from the paper's tables and supplementary files (Rummagene). Names were converted to human gene symbols, whatever the organism studied; row order is not kept.

Genes (12): IRAK1, IRF3, IRF7, NFKB1, NFKBIA, TBK1, TICAM1, TLR2, TLR3, TLR4, TLR7, TRAF6
Column: 40104_2019_Article_336.nxml--Item
Caption: (P < 0.05) were increased in the fetal liver of the restriction group (Table **7**)  Expression of toll-like receptor signaling pathway genes in fetal Xiangdong black goats liver during the pregnancyMyD88-dependentTLR2TLR4TLR7MyD88IRAK1TRAF6IRF7NFKB1NFKBIAMyD88-independentTLR3TRIFTBK1IRF3CytokineIFN-βTGF-βTNF-αIL-1β

Paper: PMC6466723
